Paper: PMC11353016
Gene lists read by software from the paper's tables and supplementary files (Rummagene). Names were converted to human gene symbols, whatever the organism studied; row order is not kept.

Column: cimb-46-00487.nxml-Table_1-Skin_Disease
Genes (16): CD151 COL17A1 DST EDAR EDARADD EXPH5 IKBKG ITGA3 ITGA6 ITGB4 KLHL24 KRT14 LAMB3 LAMC2 PLEC WNT10A

Column: cimb-46-00487.nxml-Table_2-Skin_Cancer
Genes (19): CCND1 CDKN2A DPH3 EGFR FAT1 FGFR1 FGFR2 FGFR3 MYC MYCN NFE2L2 NOTCH1 PTCH2 SMO SOX2 SUFU TERT TP53 TP63
